Paper: PMC11370804
Gene lists read by software from the paper's tables and supplementary files (Rummagene). Names were converted to human gene symbols, whatever the organism studied; row order is not kept.

Column: awae064.nxml-Table_1-Unnamed_0
Genes (13): GDAP1, GJB1, HSPB1, LRSAM1, MFN2, MPZ, NEFH, NEFL, RFC1, SH3TC2, SORD, SPTLC1, SPTLC2
